Paper: PMC9831843
Gene lists read by software from the paper's tables and supplementary files (Rummagene). Names were converted to human gene symbols, whatever the organism studied; row order is not kept.

Column: main.nxml--Gene
Caption: Real-Time PCR Detection System (Bio-Rad Laboratories, Hercules, CA, USA). Primer sequences are provided in **Table 1**  The primer sequences. TRAP:tartrate-resistant acid phosphatase; CTSK:cathepsin K; IL6:interleukin 6; CXCL2:C-X-C motif ligand 2; GAPDH:glyceraldehyde-3-phosphate dehydrogenaseTRAPCTSKIL6CXCL2GAPDH
Genes (5): IL6 CXCL2 GAPDH CTSK TRAP
